Source: Rummagene, which extracts columns of genes from supplementary tables. Genes are given as human symbols even where the study used another organism, and not in the table's order.

Genes (4): EGFR, NF1, PTEN, TP53
Column: 43856_2025_Article_767.nxml-Table_1-Unnamed_0

Paper: PMC11873127
